Paper: PMC10359091
Source: Rummagene, which extracts columns of genes from supplementary tables. Genes are given as human symbols even where the study used another organism, and not in the table's order.

Column: suppl_doc_revise_5_bbad223.pdf-7-Data_set_1
Caption: scHiMe-promoter, and the detailed methodologies of scHiMe-exon1 and scHiMe-whole-genome can be found in the **supplementary document**  Click here for additional data file
Genes (19): ATP6V1H, FAM47E, DPY19L2, DDX60, SMOC2, H1-1, MAGEA3, KCNIP3, CD1B, ZNF280C, MYH9, THAP2, ZFC3H1, PRKCH, MGMT, OR10T2, PKP2, EIF3H, ZNF98

Column: suppl_doc_revise_5_bbad223.pdf-7-Data_set_2
Caption: scHiMe-promoter, and the detailed methodologies of scHiMe-exon1 and scHiMe-whole-genome can be found in the **supplementary document**  Click here for additional data file
Genes (17): CYB561, CHRDL2, LRIG3, CT47B1, CNOT11, ALG13, CERS6, CARHSP1, C15orf61, PTPN14, FBXO21, CT47A7, ARMCX5, SERAC1, TAF9B, MGMT, CALML4
